Paper: PMC8046804 (part 2 of 8)
Gene lists read by software from the paper's tables and supplementary files (Rummagene). Names were converted to human gene symbols, whatever the organism studied; row order is not kept.

Column: 41467_2021_22478_MOESM11_ESM.xlsx-Del_HM-Unnamed_30; 41467_2021_22478_MOESM11_ESM.xlsx-Del_HM-Unnamed_31
Caption: by DNA copy-number alterations at focal level were the amplifications of ERBB2 (17q17q12), WHSC1L1 (**8**)  Supplementary Data 8
Genes (1230): EED, MRPL21, TMEM126A, CASP4, GLB1L3, RCOR2, OR51F2, TMEM25, KLHL35, OR5B12, SCT, CDC42BPG, MUS81, PCNX3, SYTL2, PKP3, FEZ1, PEX16, OR51T1, PRG3, RAB3IL1, HTATIP2, CHORDC1, GRIA4, ANKRD49, PLAAT2, CCDC87, FDX1, API5, HBG1, LMO1, CENATAC, HNRNPUL2, HIKESHI, FANCF, P4HA3, BTBD10, OR8U3, INCENP, BSCL2, RIC3, SLC3A2, C11orf52, PANX1, CATSPER1, YPEL4, FBXO3, OR52H1, GLYATL2, CHID1, LRRC10B, OR5T1, TIMM8B, TPH1, DEAF1, RCE1, YIF1A, MICAL2, CCDC34, OR52E6, PPME1, GRAMD1B, TCN1, HYOU1, MOGAT2, TSPAN4, FAU, DDI1, KCNA4, ROM1, OR4A16, TSPAN18, TTC12, PTH, TBC1D10C, SLC22A12, TYR, OR4D6, KDM4E, TOLLIP, PNPLA2, CAPRIN1, KCTD14, PRSS23, EEF1G, P2RY6, ANAPC15, C11orf91, SLC29A2, FAM89B, OR5I1, YAP1, LSP1, TMEM138, SAA4, OR52B6, KRTAP5-7, OOSP2, CEND1, C11orf65, GAS2, OR1S2, DNAJC4, LRRC56, HOATZ, OR10AG1, TAF1D, C11orf42, HBE1, ZNRD2, SAC3D1, NDUFS8, CADM1, OR5M9, OR8U8, OR8J3, ZPR1, FAM181B, MS4A1, OR8B4, GUCY1A2, TRIM64B, POLD4, LDHA, OR51F1, MTA2, NLRP6, MS4A4A, ATG2A, SIRAL1, DDB2, CSRP3, AP2A2, RASGRP2, OR52J3, FXYD6, CALCA, KCNC1, USP35, TMEM225, GRM5, NFRKB, ALKBH3, NAP1L4, OR4S2, LMNTD2, SCN4B, MAP3K11, DPP3, STIP1, CAPN5, MRPL48, MMP7, EXPH5, C11orf96, OR4C6, TMEM135, OR4C11, PTPMT1, EIF4G2, OR51L1, RNASEH2C, UCP3, ART5, SLC22A10, MS4A13, TEAD1, NAT10, HSD17B12, SAA2, PRR5L, TRIM64C, C2CD2L, EML3, LPXN, DENND2B, ZBTB44, SLCO2B1, AMOTL1, OR4C45, PSMA1, SESN3, BCL9L, PPP1CA, OR8D4, DDX25, OR51M1, CNTF, IZUMO1R, TMEM258, AQP11, OR52K2, OR51B5, PGAP2, LDLRAD3, TRIM5, SCN3B, TH, KBTBD3, LAYN, NLRP10, PTPRCAP, GAL, DUSP8, MS4A3, CD3G, IFT46, CARD16, PANX3, WDR74, MDK, TIRAP, CCDC82, AGBL2, OR51V1, SERPING1, PATL1, FLRT1, FAR1, TBX10, KRTAP5-4, UNC93B1, MS4A14, RPL27A, CASP5, CSKMT, MS4A6E, OR4C16, FAM76B, TIGD3, IGSF9B, SCGB1D4, IFITM2, HPX, RAB1B, CNOT12, NHERF4, P2RY2, POU2AF3, OR4X1, OR5M3, TOP6BL, SLC37A2, INTS4, PRG2, EI24, TRIM77, SIDT2, SIK2, TRIM66, PLAAT3, OR5AN1, PLCB3, SLC39A13, HBG2, OR9G1, MS4A8, ACAD8, ATG16L2, VWCE, MYOD1, OR52K1, ATG13, CCS, OR5B17, OR4C13, ABCC8, OR4C12, BCO2, OR5L2, TAF10, TKFC, SMPD1, APIP, CLDN25, TMX2, OAF, CEP164, OR8H2, CNGA4, TAGLN, CLNS1A, C11orf24, ACAT1, CYB5R2, SCUBE2, MRPL11, TRIM49D2, NUCB2, PRDM10, GPR83, MS4A5, LRFN4, UBQLNL, PLEKHB1, OR6Q1, OR52E2, OR51D1, ANO3, MYO7A, USP28, MOB2, WT1, RPLP2, OMP, ACCS, ALG9, DRD4, RAB30, BTG4, KRTAP5-9, DYNC2H1, OR4S1, ACP2, APOA1, STK33, NRXN2, TMEM80, SYT13, OR51A7, NDUFV1, TSSC4, OR9I1, SERGEF, UBQLN3, BMAL1, MPEG1, ELF5, TTC17, NLRX1, SYT7, OR4D9, GSTP1, C1QTNF4, SLC22A25, ENDOD1, PTDSS2, OR52N2, ANKRD42, MRGPRE, SCGB1D2, ZNF143, POLD3, ELMOD1, MS4A7, ROBO3, TUT1, OR5B2, OR8B3, PGR, PATE2, MACROD1, MMP1, TIMM10B, PELI3, CRYAB, NOX4, DCPS, USP47, NADSYN1, INPPL1, CTSF, PLEKHA7, ABCG4, TMEM132A, TRIM44, PGM2L1, C11orf87, STIM1, ARHGAP1, POU2AF1, SRSF8, PPP2R5B, WEE1, KBTBD4, SYT9, CFAP68, OR51B2, FTH1, EMSY, ALKBH8, SLC5A12, ARCN1, FHIP1B, DSCAML1, OR5D18, PGA3, POGLUT3, PCF11, OR5T2, DDX6, LRTOMT, SLC22A8, OR5M1, UPK2, JAM3, OR56B1, DAGLA, FEN1, SPTBN2, PARVA, ZNF195, OR5AR1, FGF19, PSMD13, SLC1A2, ARL14EP, MS4A15, CD82, VPS37C, MMP12, SLC17A6, FREY1, ACRV1, PLAAT4, CHEK1, FXYD2, BANF1, RNF121, OR51E2, TRIM64, NXPE2, OR52B2, PIK3C2A, CCDC81, RAB6A, MMP8, SLC35F2, DNAJB13, SPINDOC, OVCH2, ESRRA, TBCEL, SBF2, PTPN5, TPCN2, IPO7, KRTAP5-5, H2AX, OR4A15, MRGPRX4, FIBIN, MS4A2, KCNQ1, SLC43A3, NDUFC2-KCTD14, CD248, NCAM1, FGF3, GPR137, IGHMBP2, CCDC90B, MUC15, LTBP3, ARFGAP2, MSANTD4, TRIM3, NCR3LG1, RPS6KA4, OR52M1, RNF214, SLC22A9, APOC3, KCNE3, FOXRED1, SRPRA, GDPD5, PGA5, KIAA1549L, TMPRSS13, LYVE1, OR4C3, OR5M10, SF1, DHCR7, USH1C, RAB39A, HTR3A, COPB1, SLC22A6, TRPM5, MMP20, HSPA8, SPATA19, NKAPD1, MADD, MS4A10, KMT2A, RBM7, SYT12, PRCP, SPCS2, OR5B3, PIWIL4, FKBP2, TALDO1, CCND1, POU2F3, UQCC3, MAML2, F2, OR8U1, PAAF1, GLYAT, SIK3, GTF2H1, RASSF7, USP2, INSC, BIRC3, CSTF3, LAMTOR1, CD44, OR1S1, MMP3, OR5M8, MAP4K2, TRIM48, CEP295, OR5A2, UBASH3B, SPDYC, OR52I2, CHRDL2, BRMS1, NAALADL1, MRGPRD, HPS5, KCTD21, GRK2, OTUB1, B4GALNT4, SCYL1, OR9G4, OR8B12, OR8G5, IFITM10, GDPD4, RTN3, TNNI2, TTC9C, KCNK7, SAAL1, LRRN4CL, KRTAP5-3, CPT1A, CKAP5, TEX12, ASCL3, CNTN5, ETS1, GPHA2, OPCML, MYRF, MRGPRG, ALDH3B2, EIF1AD, TMEM109, CSTPP1, OR52N4, OR52E8, IL18, LMO2, PAK1, FZD4, IRAG1, IFTAP, INTS5, LIN7C, DNAJC24, TENM4, KCNJ1, CCKBR, FADS1, MTCH2, FOLR3, OR5P2, UBTFL1, OR10A3, KCNJ11, FCHSD2, CFL1, ZNHIT2, PHRF1, OR4P4, PRMT3, BSX, STARD10, OSBPL5, PAFAH1B2, OR51A2, IGF2, OSBP, OVOL1, OR9Q2, CD5, SLC6A5, CARNS1, SPI1, SIRT3, SAA1, CABP2, NXPE1, KRTAP5-6, MSANTD2, DEFB108B, KAT5, CWF19L2, OR10G4, TRIM34, POLR2G, CTTN, SIPA1, PYGM, CHST1, PDHX, OR2D3, HEPHL1, SC5D, CBL, B3GNT6, ALDH3B1, P2RX3, CCDC15, OR5W2, OR52A5, TMEM126B, MPPED2, OR5L1, OR4B1, OR52W1, NDUFS3, BET1L, CAVIN3, ARHGAP42, CDHR5, NXPE4, OR4X2, TSGA10IP, VPS26B, OR6A2, NUDT8, OR5A1, DTX4, STX5, CRY2, TMEM218, INS-IGF2, ANO1, PPP2R1B, NUDT22, ARHGAP20, KDM2A, NNMT, C11orf21, C11orf71, OR4C46, CTSD, HIPK3, ARHGEF12, CASP1, HEPACAM, ARFIP2, RPS13, POLR2L, ZDHHC24, MS4A12, ACY3, PRDM11, KDM4D, PC, TRIM29, LGR4, TP53I11, DLAT, OR56A5, SLC43A1, MMP26, HARBI1, ACCSL, OR10G8, CLCF1, TRIM6, MRGPRX1, ARHGAP32, MS4A6A, CCDC86, EHBP1L1, RHOG, MUC5B, CCDC88B, NCAPD3, OR5D14, QSER1, KIRREL3, RNF169, FAM168A, NLRP14, SVIP, JHY, PHOX2A, MARK2, GATD1, VSIG2, LDHC, SSH3, UBXN1, CHRM1, LTO1, UCP2, FYRD1, BARX2, RBM4B, PHLDA2, GAB2, OR5B21, OR2D2, THRSP, DLG2, ZBTB3, TMEM9B, ATM, AMPD3, THY1, RCN1, CRTAM, OR5M11, SCGB1D1, BBS1, OR51S1, SPON1, DNHD1, OR5AP2, PTGDR2, TMPRSS5, RBM14-RBM4, CFAP300, PHF21A, APOA4, DCUN1D5, BTBD18, NECTIN1, OR6M1, CHKA, C11orf86, SYVN1, CATSPERZ, ZNF202, RTN4RL2, DDB1, TMEM151A, TCP11L1, TRIM68, DPF2, E2F8, SCN2B, BBOX1, NUP98, OR2AG2, FOSL1, RPS25, MEN1, LDHAL6A, TCIRG1, SAA2-SAA4, TMEM223, C11orf68, EHF, GPR152, OR51B6, SAXO4, C2CD3, ZFPL1, OR9G9, TSKU, HEPN1, OR52N5, SLC22A24, SIAE, TECTA, CNIH2, CLMP, OR10W1, TRIM6-TRIM34, NUMA1, ESAM, ZDHHC13, DENND5A, NTM, EFEMP2, XRRA1, RAG1, MTMR2, AASDHPPT, RAB38, TM7SF2, MPZL2, ADAMTS8, PIDD1, APLNR, UBE2L6, APOA5, STX3, RAD9A, CHRNA10, CCDC85B, OR51G2, ATL3, DRAP1, NEU3, EHD1, FAM111B, SLC25A22, TUB, ART1, SORL1, TSG101, TRMT112, TRPT1, WNT11, LGALS12, FUT4, INS, CLPB, RBMXL2, TMEM179B, OR10V1, ZC3H12C, IMMP1L, LRRC55, MAPK8IP1, BAD, MRGPRF, POLA2, OR8K3, MRGPRX2, PACS1, OR52L1, CXCR5, SDHAF2, GALNT18, TMEM134, DGKZ, OR5J2, OR8G1, ZP1, OR51I1, HBD, FADD, PUS3, OR2AT4, PATE4, RPS3, ZNF408, TRIM22, C1QTNF5, CD81, VSTM5, DGAT2, OR51G1, CWC15, CD6, CDON, DDIAS, CREB3L1, TMEM86A, RAPSN, ADAMTS15, KCNK4, CAPN1, ZBED5, CEP57, ZDHHC5, DIXDC1, KCNJ5, LIPT2, LRP4, PRPF19, CAT, COX8A, OR10G9, OR5P3, OR5D16, OR8D2, ASRGL1, TRIM51, UBE4A, TMPRSS4, CRACR2B, OR6X1, ST3GAL4, LRRC32, SPTY2D1, STT3A, IFITM3, UEVLD, CTR9, ELP4, DEUP1, SCGB2A1, SF3B2, NPAS4, KRTAP5-11, CD3D, PDE3B, TP53AIP1, KRTAP5-1, TRAF6, PTS, HSPB2, TTC36, B3GAT3, NELL1, NARS2, PACSIN3, OR8H1, OR52A1, CSNK2A3, SNX19, IGSF22, SLC37A4, FOXR1, PDGFD, ALG8, CHRM4, SHANK2, LARGE2, EIF3F, BEST1, SLC25A45, OR10A5, OR51E1, CCDC83, OR51I2, BUD13, CTSC, NPAT, MUC6, OR52E4, DCDC1, C11orf58, METTL15, KMT5B, PGGHG, ADM, BATF2, PKNOX2, VEGFB, ANKK1, RDX, SYT8, OR8I2, MFRP, CIMAP1A, MPZL3, ZNF215, MAP6, CPSF7, CYP2R1, OR10A2, OR56A4, OR5AK2, TPP1, LRP5, HMBS, OR4D11, MUC2, B3GAT1, LRRC4C, ALX4, FOLR1, OR8H3, SLC35C1, OR9Q1, PIH1D2, PSMC3, C11orf16, TMEM41B, CDK2AP2, OR52I1, KLC2, PHLDB1, THYN1, TRPC6, ACTN3, OR52R1, FDXACB1, SLN, HRAS, DPAGT1, FADS3, MYBPC3, OR52D1, OR56A3, OR5T3, MMP10, ARAP1, FADS2, PPFIBP2, TNNT3, RNH1, NAA40, OR5F1, ACER3, RHOD, OR10S1, CABP4, ARHGEF17, SOX6, PCSK7, HBB, ATP5MG, RELA, EPS8L2, OR5D13, RSF1, DRC12, TESMIN, CDKN1C, CTSW, RIC8A, ZBTB16, OR2AG1, MMP27, PICALM, OR8A1, MRE11, DBX1, CD3E, OR4A5, VPS11, SLC67A1, UVRAG, BLID, DCHS1, HINFP, ZFTA, AKIP1, RELT, SSRP1, ZW10, PATE3, FAM111A, SDHD, TLCD5, TMEM45B, FOLH1, FGF4, BKGD, LUZP2, ABTB2, ANO5, DKK3, SWAP70, GRIK4, CUL5, OR56B4, SCGB2A2, AIP, OR8B2, JAML, DEPDC7, EIF3M, CYB561A3, VWA5A, FOLR2, CARD18, KIF18A, CARS1, COA4, PPP6R3, PRDX5, NRIP3, SCGB1A1, CST6, SART1, OR8K5, THAP12, TRIM21, OR4A47, GLYATL1, PAMR1, PATE1, MMP13, RBM4, MRPL17, NR1H3, ZFP91, SCGB1C1, MTNR1B, CLP1, OR10G7, OR10A4, CEP126, FRMD8, OR8J1, FXYD6-FXYD2, NAALAD2, IFITM5, AAMDC, GAL3ST3, RBM14, OLFML1, MED19, RRP8, TREH, PRRG4, IL18BP, MAJIN, OR51A4, PLAAT5, TRIM49, PPFIA1, FIBP, ANKRD13D, RIN1, OR8D1, NRGN, PDE2A, SNX32, TAF6L, OR8K1, BRSK2, ARL2, IFITM1, JRKL, REXO2, CD151, RPUSD4, ARRB1, OR5AS1, ANO9, TMEM216, CDCA5, ST14, GANAB, OR56A1, CALCB, NAV2, CELF1, CCDC89, PTPRJ, SLC15A3, OR10A6, KRTAP5-2, EXT2, FERMT3, RASSF10, OR52B4, AMBRA1, RNF141, IRF7, SLC22A11, COMMD9, MED17, FAT3, KRTAP5-8, CTNND1, MYEOV, APLP2, PGA4, TSPAN32, TRAPPC4, FSHB, RRM1, BIRC2, OR4C15, CCDC73, RRAS2, HYLS1, OR6T1, FJX1, POU2AF2, FNBP4, SELENOH, HTR3B, DRD2, SLC36A4, ME3, RAG2, SERPINH1, MRPL23, OR4D5, CREBZF, KRTAP5-10, AHNAK, BDNF, MRPL16, FLI1, GLB1L2, IL10RA, RPS6KB2, SPA17, CD59, OR51B4, SMTNL1, GNG3, TIMM10, ZNF214, SNX15, SMCO4, TMEM123, DDX10, MRGPRX3, OR8B8, OR51Q1, OR10Q1, ANGPTL5, FAM180B, ROBO4, CORO1B, APBB1, MRPL49, CDC42EP2, NUP160, RNF26, CASP12, ILK, NDUFC2, PLET1, BACE1, ASCL2, PAX6, PITPNM1, PPP1R14B, OR4D10, SIGIRR, MCAM, OR52N1, NXF1

Column: 41467_2021_22478_MOESM11_ESM.xlsx-Amp_AA-TCGA-Unnamed_4
Caption: by DNA copy-number alterations at focal level were the amplifications of ERBB2 (17q17q12), WHSC1L1 (**8**)  Supplementary Data 8
Genes (26): PLEKHO1, MTMR11, RPRD2, ADAMTSL4, CTSS, CERS2, ENSA, ECM1, TARS2, HORMAD1, C1orf54, CTSK, VPS45, MRPS21, SF3B4, APH1A, ARNT, MCL1, ANP32E, GOLPH3L, SV2A, PRPF3, SETDB1, CIART, OTUD7B, CA14

Column: 41467_2021_22478_MOESM11_ESM.xlsx-Amp_AA-TCGA-Unnamed_5
Caption: by DNA copy-number alterations at focal level were the amplifications of ERBB2 (17q17q12), WHSC1L1 (**8**)  Supplementary Data 8
Genes (10): PPP1R1B, ERBB2, MIEN1, NEUROD2, PNMT, PGAP3, TCAP, STARD3, IKZF3, GRB7

Column: 41467_2021_22478_MOESM11_ESM.xlsx-Amp_AA-TCGA-Unnamed_6
Caption: by DNA copy-number alterations at focal level were the amplifications of ERBB2 (17q17q12), WHSC1L1 (**8**)  Supplementary Data 8
Genes (6): POP4, PLEKHF1, CCNE1, URI1, C19orf12, VSTM2B

Column: 41467_2021_22478_MOESM11_ESM.xlsx-Amp_AA-TCGA-Unnamed_8
Caption: by DNA copy-number alterations at focal level were the amplifications of ERBB2 (17q17q12), WHSC1L1 (**8**)  Supplementary Data 8
Genes (12): MDM2, LYZ, YEATS4, CCT2, BEST3, RAB3IP, CNOT2, LRRC10, CPM, CPSF6, KCNMB4, FRS2

Column: 41467_2021_22478_MOESM11_ESM.xlsx-Amp_AA-TCGA-Unnamed_15
Caption: by DNA copy-number alterations at focal level were the amplifications of ERBB2 (17q17q12), WHSC1L1 (**8**)  Supplementary Data 8
Genes (52): CLPTM1L, AHRR, CMBL, MED10, PDCD6, TERT, UBE2QL1, DAP, ICE1, TAS2R1, MTRR, IRX2, NKD2, SEMA5A, CFAP90, ROPN1L, OTULINL, CEP72, FASTKD3, LRRC14B, MRPL36, TENT4A, SLC9A3, TPPP, LPCAT1, ANKH, CCT5, TRIO, PLEKHG4B, SLC6A19, DNAH5, BRD9, NSUN2, ANKRD33B, ATPSCKMT, SRD5A1, NDUFS6, ADCY2, OTULIN, CTNND2, ADAMTS16, CCDC127, SDHA, MARCHF6, SLC12A7, EXOC3, IRX4, ZDHHC11, SLC6A3, IRX1, SLC6A18, TRIP13

Column: 41467_2021_22478_MOESM11_ESM.xlsx-Amp_AA-TCGA-Unnamed_16
Caption: by DNA copy-number alterations at focal level were the amplifications of ERBB2 (17q17q12), WHSC1L1 (**8**)  Supplementary Data 8
Genes (72): ZIC2, IRS2, PROZ, UBAC2, ARHGEF7, ZIC5, METTL21C, PCCA, BIVM, TEX29, UPF3A, ERCC5, CLYBL, FARP1, PCID2, BIVM-ERCC5, FGF14, GPR18, DAOA, TNFSF13B, CUL4A, SPACA7, GRTP1, TPP2, GAS6, ADPRHL1, F7, RNF113B, GPR183, SLC15A1, NALF1, TMTC4, NAXD, MCF2L, TFDP1, NALCN, STK24, ABHD13, F10, ATP4B, GGACT, EFNB2, CARS2, RAB20, COL4A1, TMEM255B, RAP2A, LAMP1, MBNL2, LRTM3, CHAMP1, MYO16, ING1, SOX1, ATP11A, DOCK9, ARGLU1, TEX30, TM9SF2, GRK1, SLC10A2, CDC16, ITGBL1, POGLUT2, ANKRD10, SLC9D1, RASA3, LIG4, IPO5, COL4A2, DCUN1D2, TUBGCP3

Column: 41467_2021_22478_MOESM11_ESM.xlsx-Amp_AA-TCGA-Unnamed_17
Caption: by DNA copy-number alterations at focal level were the amplifications of ERBB2 (17q17q12), WHSC1L1 (**8**)  Supplementary Data 8
Genes (51): AKR1C4, AKR1C2, UPF2, NET1, TUBB8, ASB13, DIP2C, GDI2, CCDC3, DHTKD1, CAMK1D, IDI2, AKR1C3, PITRM1, WDR37, KIN, ITIH2, TUBAL3, CALML5, CELF2, ADARB2, PRKCQ, UCN3, TASOR2, TAF3, KLF6, ZMYND11, ANKRD16, PFKFB3, LARP4B, USP6NL, NUDT5, GTPBP4, PROSER2, AKR1C1, IDI1, ECHDC3, AKR1C8, IL2RA, GATA3, CALML3, CDC123, FBH1, AKR1E2, ITIH5, PFKP, SEC61A2, RBM17, SFMBT2, ATP5F1C, IL15RA

Column: 41467_2021_22478_MOESM11_ESM.xlsx-Amp_AA-TCGA-Unnamed_20
Caption: by DNA copy-number alterations at focal level were the amplifications of ERBB2 (17q17q12), WHSC1L1 (**8**)  Supplementary Data 8
Genes (259): UBE2O, CBX2, BAIAP2, GALR2, CBX8, ARSG, LLGL2, MGAT5B, AANAT, MARCHF10, BPTF, FADS6, MAP3K3, ITGB4, RPTOR, PVALEF, CD7, PSMD12, GRB2, ENPP7, GAA, ALYREF, MRPL58, FOXK2, AMZ2, SRSF2, METRNL, TSEN54, RAB37, ASPSCR1, OTOP3, ABCA9, EVPL, PRKAR1A, CANT1, CDC42EP4, AFMID, MXRA7, QRICH2, EXOC7, LRRC45, ERLN, C17orf58, TEPSIN, CD300LF, NARF, ABCA10, TIMP2, TSPAN10, CYTH1, SLC38A10, CDR2L, CCDC40, TNRC6C, SLC25A19, LIMD2, CSHL1, PRCD, PYCR1, ACOX1, CYBC1, NUP85, RBFOX3, SLC16A6, MILR1, FBF1, SYNGR2, RECQL5, C1QTNF1, NHERF1, CYGB, CEP95, CSNK1D, RFNG, SLC16A5, FSCN2, WIPI1, CACNG1, DNAI2, HGS, ICAM2, UTS2R, CACNG4, RNF157, AXIN2, COG1, HELZ, APOH, PITPNC1, CHMP6, GPRC5C, OGFOD3, UNC13D, SAP30BP, SLC25A10, GCGR, TEX2, TRIM47, GPS1, SEC14L1, SCN4A, DCXR, NPLOC4, CD300A, CBX4, PRPSAP1, SLC26A11, DCAF7, METTL23, OXLD1, IL40, ANAPC11, FASN, ZACN, GH2, VCF1, GALK1, TMEM235, SMIM5, MAP2K6, ARMC7, H3-3B, CSH1, MTNAP1, SOCS3, KPNA2, TACO1, RNF213, WBP2, FAAP100, POLG2, CYB561, PECAM1, MRPL12, TMC6, ARHGDIA, ST6GALNAC1, PGS1, ENDOV, ST6GALNAC2, MRPL38, CCDC47, MCRIP1, CD300E, ACTG1, CD300LD, SMURF2, TBCD, ERN1, SIRT7, ARL16, SPHK1, ZNF750, UNK, NAT9, CACNG5, TK1, NT5C, QTGAL, MAFG, DNAH17, CCDC57, PRKCA, UBALD2, BIRC5, JMJD6, WDR45B, LMTK1, CEP112, GNA13, NOL11, TLK2, GRIN2C, TRIM65, ENGASE, EFCAB3, PRR29, MRPS7, ABCA8, HEXD, ABCA6, NPB, SUMO2, RGS9, NOTUM, FDXR, GPR142, MYADML2, P4HB, PDE6G, SLC38A12, PSMC5, FN3K, MFSD11, TBC1D16, SSTR2, CD300C, CD79B, RHBDF2, CCDC137, RAC3, LRRC37A3, TMC8, KCTD2, HID1, MIF4GD, RAB40B, SOX9, RPL38, SMARCD2, SGSH, TMEM94, BAHCC1, METTL2A, CSH2, NDUFAF8, GGA3, SRP68, EIF4A3, SECTM1, SLC39A11, CASKIN2, USH1G, CDK3, JPT1, TEN1, PCYT2, KCNJ2, FN3KRP, ATP5PD, USP36, NPTX1, MYO15B, ACE, GH1, SLC16A3, FTSJ3, CD300LB, FAM20A, DDX42, TEX19, KCNH6, LGALS3BP, CPSF4L, KIF19, TANC2, FOXJ1, CARD14, MRC2, BTBD17, SDK2, ABCA5, DDX5, TTYH2, DUS1L, PPP1R27, STRADA, OTOP2, KCNJ16

Column: 41467_2021_22478_MOESM11_ESM.xlsx-Amp_AA-TCGA-Unnamed_21
Caption: by DNA copy-number alterations at focal level were the amplifications of ERBB2 (17q17q12), WHSC1L1 (**8**)  Supplementary Data 8
Genes (8): CABCOCO1, CDK1, ANK3, RHOBTB1, TMEM26, RTKN2, ARID5B, ZNF365

Column: 41467_2021_22478_MOESM11_ESM.xlsx-Amp_AA-TCGA-Unnamed_22
Caption: by DNA copy-number alterations at focal level were the amplifications of ERBB2 (17q17q12), WHSC1L1 (**8**)  Supplementary Data 8
Genes (98): LSM3, CCDC174, VHL, TATDN2, ATP2B2, IQSEC1, ATG7, TADA3, SUMF1, SSUH2, GRIP2, MTMR14, NR2C2, FANCD2, GRM7, SETD5, DAZL, RPL32, CHCHD4, VGLL4, PLCL2, JAGN1, HDAC11, BHLHE40, BRK1, RFTN1, SATB1, CRELD1, XPC, ANKRD28, WNT7A, TTLL3, IL17RC, RAD18, CRBN, SEC13, EMC3, HRH1, TSEN2, THUMPD3, IRAK2, FGD5, CNTN6, BTD, CAND2, EDEM1, KCNH8, OGG1, TMEM40, GALNT15, LRRN1, OXTR, IL17RE, ARL8B, NUP210, FAM194C, PRRT3, SYN2, LMCD1, RAF1, RBSN, PPARG, DPH3, ITPR1, SLC6A6, SLC6A1, OXNAD1, HACL1, COLQ, CAV3, GHRL, TIMP4, FANCD2OS, EAF1, BRPF1, METTL6, MKRN2, CPNE9, CNTN4, MRPS25, SRGAP3, RPUSD3, LHFPL4, CAMK1, CIDEC, SLC6A11, TMEM43, CAPN7, IL5RA, SH3BP5, ARPC4-TTLL3, FBLN2, TRNT1, TBC1D5, ARPC4, TAMM41, CHL1, SETMAR

Column: 41467_2021_22478_MOESM11_ESM.xlsx-Amp_AA-TCGA-Unnamed_23
Caption: by DNA copy-number alterations at focal level were the amplifications of ERBB2 (17q17q12), WHSC1L1 (**8**)  Supplementary Data 8
Genes (51): SLC1A1, FOXD4, CER1, ERMP1, BRD10, RANBP6, MLANA, NFIB, CD274, SMARCA2, MPDZ, PSIP1, INSL4, TTC39B, ZDHHC21, FREM1, GLDC, PLGRKT, IL33, DMRT3, PUM3, RLN1, JAK2, DMRT1, RFX3, DOCK8, PLPP6, DMRT2, KANK1, TPD52L3, RLN2, GLIS3, KDM4C, SNAPC3, AK3, INSL6, CDC37L1, PTPRD, ZNG1A, KCNV2, SPATA6L, LURAP1L, PDCD1LG2, UHRF2, VLDLR, DMAC1, RCL1, RIC1, CCDC171, WASHC1, TYRP1

Column: 41467_2021_22478_MOESM11_ESM.xlsx-Amp_AA-TCGA-Unnamed_25
Caption: by DNA copy-number alterations at focal level were the amplifications of ERBB2 (17q17q12), WHSC1L1 (**8**)  Supplementary Data 8
Genes (23): UBE2G2, PCNT, COL6A2, LSS, S100B, SUMO3, C21orf58, PCBP3, TSPEAR, ADARB1, COL6A1, PTTG1IP, SPATC1L, DIP2A, SLC19A1, ITGB2, MCM3AP, COL18A1, SLX9, FTCD, POFUT2, PRMT2, YBEY

Column: 41467_2021_22478_MOESM11_ESM.xlsx-Amp_AA-TCGA-Unnamed_26
Caption: by DNA copy-number alterations at focal level were the amplifications of ERBB2 (17q17q12), WHSC1L1 (**8**)  Supplementary Data 8
Genes (30): TCIM, SLC20A2, VDAC3, SFRP1, POLB, ADAM9, ANK1, NKX6-3, PLAT, GOLGA7, GINS4, AP3M2, GPAT4, IKBKB, ZMAT4, DKK4, CHRNA6, HOOK3, ADAM2, IDO1, ADAM18, TM2D2, ADAM32, HTRA4, CHRNB3, IDO2, KAT6A, SMIM19, RNF170, THAP1

Column: 41467_2021_22478_MOESM11_ESM.xlsx-Del_AA-TCGA-Unnamed_3
Caption: by DNA copy-number alterations at focal level were the amplifications of ERBB2 (17q17q12), WHSC1L1 (**8**)  Supplementary Data 8
Genes (10): NCAPD3, GLB1L2, SPATA19, GLB1L3, THYN1, B3GAT1, ACAD8, IGSF9B, JAM3, VPS26B

Column: 41467_2021_22478_MOESM11_ESM.xlsx-Del_AA-TCGA-Unnamed_4
Caption: by DNA copy-number alterations at focal level were the amplifications of ERBB2 (17q17q12), WHSC1L1 (**8**)  Supplementary Data 8
Genes (56): UQCR11, MED16, CBARP, PTBP1, CNN2, SCAMP4, PALM, POLR2E, CIRBP, PRTN3, ADAT3, MIDN, PLK5, GRIN3B, EFNA2, HCN2, C19orf25, ABCA7, RPS15, TMEM259, MISP, ATP8B3, MBD3, PCSK4, FAM174C, CFD, REXO1, PRSS57, REEP6, ARID3A, APC2, FGF22, WDR18, DAZAP1, ARHGAP45, ONECUT3, ADAMTSL5, ELANE, KLF16, GPX4, ATP5F1D, MEX3D, TCF3, SBNO2, GAMT, POLRMT, ABHD17A, PLPPR3, KISS1R, RNF126, FSTL3, NDUFS7, STK11, BSG, AZU1, R3HDM4

Column: 41467_2021_22478_MOESM11_ESM.xlsx-Del_AA-TCGA-Unnamed_6
Caption: by DNA copy-number alterations at focal level were the amplifications of ERBB2 (17q17q12), WHSC1L1 (**8**)  Supplementary Data 8
Genes (210): EXOSC10, UBXN10, TARDBP, ASAP3, ZBTB40, AKR7L, PITHD1, CENPS-CORT, HMGCL, CROCC, PRAMEF10, C1QA, ATP13A2, RBP7, ANGPTL7, CLCNKA, CASP9, CAPZB, PNRC2, PRAMEF6, HNRNPCL1, VPS13D, PRAMEF9, CELA3A, WNT4, NPPB, KAZN, PLA2G2A, TAS1R2, CELA3B, DNAJC16, ALDH4A1, LUZP1, ID3, PLA2G2D, AGTRAP, DFFA, VWA5B1, SPEN, EPHA2, SLC25A34, HP1BP3, PRAMEF19, MASP2, SPATA21, ECE1, PGD, MUL1, PLOD1, PADI2, TMCO4, PADI6, MAD2L2, NECAP2, STPG1, PRAMEF18, SLC25A33, NBPF3, SRM, SLC45A1, E2F2, RCAN3, PRAMEF22, FUCA1, PLA2G2E, GPR157, CORT, NPPA, LYPLA2, UQCRHL, EMC1, AADACL3, NBPF1, CLCN6, EPHA8, NMNAT1, CAMK2N1, FBXO6, KIF1B, PRAMEF7, PRDM2, KDM1A, ALPL, TMEM201, FHAD1, UBE4B, ERRFI1, PDPN, CDA, CFAP107, KIAA2013, EPHB2, PADI3, DDI2, ACTL8, NBL1, HSPG2, ELOA, KIF17, UBR4, CTNNBIP1, MYOM3, CASZ1, IGSF21, TNFRSF1B, FAM131C, PER3, OTUD3, RCC2, HNRNPR, DDOST, MIIP, AADACL4, FBXO42, GRHL3, UTS2, FBXO44, PRAMEF17, SPSB1, UBIAD1, DISP3, CLCNKB, MTOR, C1QB, PRAMEF13, MICOS10, IFFO2, C1QC, TMEM82, PRAMEF4, LZIC, LRRC38, SLC66A1, AKR7A3, FAM43B, MFAP2, PIK3CD, HTR6, PLA2G5, ARHGEF19, DHRS3, PADI4, HSPB7, TMEM51, H6PD, CELA2B, SZRD1, NCMAP, PINK1, SLC2A5, FBXO2, PAX7, SH2D5, AKR7A2, PRAMEF11, NIPAL3, CNR2, USP48, CA6, SDHB, EFHD2, KLHDC7A, IFNLR1, TNFRSF9, RNF186, TNFRSF8, DRAXIN, PLA2G2F, CIROZ, PRAMEF1, SRSF10, PRAMEF5, MFN2, EIF4G3, PLA2G2C, LDLRAD2, MRTO4, PRAMEF2, SLC2A7, PRAMEF8, RAP1GAP, HTR1D, ZBTB17, ENO1, CPLANE2, PRAMEF20, IL22RA1, MTHFR, CLSTN1, PRAMEF12, SRARP, PARK7, TCEA3, GALE, CTRC, MICOS10-NBL1, RPL11, CDC42, ZNF436, ARHGEF10L, PADI1, AGMAT, CELA2A, VAMP3, FBLIM1, PLEKHM2, PEX14, RERE, PRAMEF14, PRAMEF15

Column: 41467_2021_22478_MOESM11_ESM.xlsx-Del_AA-TCGA-Unnamed_16
Caption: by DNA copy-number alterations at focal level were the amplifications of ERBB2 (17q17q12), WHSC1L1 (**8**)  Supplementary Data 8
Genes (243): SCAP, CCR9, CADPS, GLYCTK, CCDC71, SEMA3F, DALRD3, CACNA2D3, C3orf62, TRAIP, TNNC1, SEMA3G, SUCLG2, CYB561D2, CCDC66, IP6K1, PTH1R, SHQ1, NICN1, USP4, MUSTN1, SLC38A3, NDUFAF3, PDHB, C3orf49, MST1, MAGI1, PRKCD, CAMKV, DNAH12, GPR62, IMPDH2, MON1A, GPR27, UQCC5, ALAS1, THOC7, FLNB, C3orf18, BAP1, DOCK3, SYNPR, RBM5, SLC25A20, CACNA1D, IL17RB, PRKAR2A, GNAI2, LRIG1, SHISA5, FAM3D, DAG1, ELP6, ITIH3, XCR1, PRSS50, FOXP1, CCR2, FRMD4B, TLR9, TMIE, IQCF6, ERC2, PARP3, PTPRG, MYL3, MITF, TREX1, TMEM115, FHIT, PDE12, AMIGO3, ALS2CL, ABHD6, CCR1, ACTR8, SNTN, CSPG5, ABHD14A-ACY1, SLC26A6, KLHL18, RFT1, UQCRC1, PDZRN3, GRM2, ABHD14B, HEMK1, SMARCC1, IHO1, SETD2, RHOA, DUSP7, SPCS1, QRICH1, TAFA1, CACNA2D2, ARF4, APPL1, FBXW12, NME6, LRRC2, ARL6IP5, CCR5, EOGT, NT5DC2, CEP15, SLC6A20, WNT5A, MAP4, PHF7, KLHDC8B, CCDC51, TMEM89, USP19, ACOX2, NEK4, CCDC12, TCTA, CNTN3, NCKIPSD, DNAH1, RNF123, HYAL3, ABHD14A, NPRL2, IFRD2, RTP3, IL17RD, IQCF2, NBEAL2, LMOD3, GLT8D1, LRTM1, IQCF1, FAM107A, PTPN23, CRIPTO, ITIH4, LZTFL1, DCP1A, PLXNB1, ARHGEF3, STAB1, EBLN2, GNAT1, MST1R, KCTD6, CAMP, GNL3, RPL29, KIF9, UCN2, DCAF1, KBTBD8, ZMYND10, UBA3, STIMATE-MUSTN1, CXCR6, PPM1M, MANF, SACM1L, TUSC2, WDR6, POC1A, SLC25A26, LAMB2, TASOR, PBRM1, ADAMTS9, RYBP, P4HTM, GMPPB, IP6K2, CDC25A, FEZF2, TMF1, IQCF5, SPINK8, ACY1, COL7A1, FYCO1, INKA1, BSN, LARS2, LTF, ITIH1, SELENOK, WDR82, DNASE1L3, RRP9, AMT, PROK2, GXYLT2, CFAP20DC, SFMBT1, CDHR4, HYAL1, RASSF1, ARIH2, HESX1, CCRL2, PCBP4, CDCP1, PSMD6, HYAL2, PXK, TMEM158, CCR3, TWF2, RBM15B, SEMA3B, ATXN7, CLEC3B, LIMD1, RPP14, PRICKLE2, UBA7, IQCF3, LSMEM2, RBM6, CHDH, RAD54L2, TKT, CELSR3, EIF4E3, PFKFB4, NISCH, ASB14, APEH, ATRIP, TMA7, TEX264, SPATA12, TAFA4, DHX30, MAPKAPK3, SLMAP, ZNF589, DENND6A, PPP4R2, CISH, STIMATE, GPX1

Column: 41467_2021_22478_MOESM11_ESM.xlsx-Del_AA-TCGA-Unnamed_17
Caption: by DNA copy-number alterations at focal level were the amplifications of ERBB2 (17q17q12), WHSC1L1 (**8**)  Supplementary Data 8
Genes (175): EIF2AK4, EIF3J, DUOX1, CHRM5, CHRFAM7A, EHD4, C15orf62, ZNF106, TJP1, KNL1, CDIN1, TGM7, RMDN3, LRRC57, GOLGA8G, PLA2G4F, SRP14, GCHFR, BMF, POTEB, ITPKA, KNSTRN, ZFYVE19, EMC4, BLOC1S6, RPAP1, SNAP23, GPR176, SLC28A2, PHGR1, GOLM2, OTUD7A, RPUSD2, MGA, TYRO3, SERF2, DPH6, NIPA1, APBA2, TMEM62, GOLGA8B, SPRED1, RHOV, VPS18, CCDC9B, FMN1, VPS39, SQOR, CCDC32, OR4M2, MEIS2, FAN1, OIP5, PPP1R14D, ACTC1, AFG2B, TTBK2, OCA2, GATM, CKMT1A, KATNBL1, STRC, DUOXA2, OR4N4, NIPA2, LTK, TRPM1, MTMR10, CTDSPL2, DNAJC17, CHAC1, PLA2G4E, ANKRD63, EMC7, HERC2, GANC, TSLIG3B, ATP10A, CDAN1, AVEN, TMCO5A, CATSPER2, SNRPN, UBR1, DISP2, GABRG3, TGM5, KLF13, TMEM87A, RYR3, NUTM1, ELL3, GJD2, SLC12A6, SLC30A4, PLA2G4D, WDR76, TUBGCP4, EXD1, SORD, GREM1, TP53BP1, ARHGAP11B, BAHD1, HYPK, RAD51, JMJD7, AQR, TERB2, SERINC4, SPG11, JMJD7-PLA2G4B, DUOX2, COXFA4L3, INO80, GOLGA6L1, PGBD4, SHF, MAGEL2, FSIP1, GOLGA6L6, PLA2G4B, SEMA6D, RASGRP1, NDUFAF1, PDIA3, BUB1B, IVD, LPCAT4, CHRNA7, NDN, NSMCE3, GABRB3, STARD9, SPTBN5, TRIM69, PAK6, DLL4, CYFIP1, ARHGAP11A, ZSCAN29, PATL2, GOLGA8F, LCMT2, PLCB2, MFAP1, CHST14, GOLGA8A, GABRA5, DUOXA1, CAPN3, SCG5, SNURF, SPINT1, THBS1, SLC24A5, MAPDA, UBE3A, NOP10, PPIP5K1, CCNDBP1, NUSAP1, ENTREP2, MAPKBP1, TUBGCP5, ZNF770, CKMT1B, RTF1, HAUS2, NPAP1, MKRN3, FRMD5, MAP1A, B2M, EPB42

Column: 41467_2021_22478_MOESM11_ESM.xlsx-Del_AA-TCGA-Unnamed_18
Caption: by DNA copy-number alterations at focal level were the amplifications of ERBB2 (17q17q12), WHSC1L1 (**8**)  Supplementary Data 8
Genes (7): GPSM1, DNLZ, LHX3, CARD9, SNAPC4, QSOX2, ENTR1

Column: 41467_2021_22478_MOESM11_ESM.xlsx-Del_AA-TCGA-Unnamed_19
Caption: by DNA copy-number alterations at focal level were the amplifications of ERBB2 (17q17q12), WHSC1L1 (**8**)  Supplementary Data 8
Genes (24): TTC9, ADAM20, DCAF5, RAD51B, SLC10A1, MAP3K9, SMOC1, GALNT16, SLC39A9, ACTN1, SLC8A3, MED6, SYNJ2BP, PLEKHD1, SUSD6, ERH, EXD2, ADAM21, CCDC177, ZFP36L1, SRSF5, COX16, PCNX1, SYNJ2BP-COX16

Column: 41467_2021_22478_MOESM11_ESM.xlsx-Del_AA-TCGA-Unnamed_20
Caption: by DNA copy-number alterations at focal level were the amplifications of ERBB2 (17q17q12), WHSC1L1 (**8**)  Supplementary Data 8
Genes (25): DUSP22, NQO2, FOXQ1, ECI2, FOXC1, TUBB2A, SERPINB9, SERPINB6, TUBB2B, FAM217A, HUS1B, PRP4K, FAM50B, BPHL, IRF4, RIPK1, SERPINB1, PSMG4, FOXF2, EXOC2, WRNIP1, SLC22A23, GMDS, PXDC1, MYLK4

Column: 41467_2021_22478_MOESM11_ESM.xlsx-Del_AA-TCGA-Unnamed_22
Caption: by DNA copy-number alterations at focal level were the amplifications of ERBB2 (17q17q12), WHSC1L1 (**8**)  Supplementary Data 8
Genes (189): TMEM171, SNX18, RAB3C, ATG10, GPX8, ZSWIM6, FCHO2, MAST4, EDIL3, BTF3, SPZ1, UTP15, TNPO1, MCCC2, JMY, VCAN, ZCCHC9, NAIP, CAST, THBS4, AGGF1, ZFYVE16, ARSB, MAP3K1, SCAMP1, WDR41, CENPK, ENC1, TRAPPC13, CKMT2, GFM2, SMN1, CENPH, CDK7, ARHGEF28, HEXB, MSH3, ARB2A, ERAP1, CRHBP, RIOK2, TMEM161B, NLN, BHMT2, CD180, ANKRD31, RASGRF2, ARSK, TMEM174, PIK3R1, GPBP1, SGTB, MIER3, ITGA1, ZNF366, PDE8B, SMN2, SHISAL2B, KGD4, GTF2H2, CCNH, SREK1, ERAP2, TENT2, PPWD1, F2RL1, RHOBTB3, GZMK, KIAA0825, PDE4D, PLK2, NDUFS4, ELL2, ZBED3, RGS7BP, DMGDH, CWC27, S100Z, LNPEP, CCNO, GLRX, PCSK1, ERCC8, ADAMTS6, SERINC5, SKIC3, ARL15, IL6ST, BDP1, GTF2H2C, DHFR, RASA1, CDC20B, PARP8, FAM169A, MEF2C, HOMER1, RFESD, RPS23, GCNT4, MRPS27, TRIM23, COX7C, SLC30A5, IQGAP2, FAM81B, FAM151B, CERT1, BHMT, GAPT, ARRDC3, KIF2A, MAP1B, LRRC70, FOXD1, DIMT1, NR2F1, ESM1, LYSMD3, RAD17, LHFPL2, HTR1A, MOCS2, MCTP1, ADGRV1, ACOT12, TMEM167A, MBLAC2, NSA2, ELOVL7, SMIM15, XRCC4, SSBP2, ACTBL2, OCLN, CCDC125, PELO, SETD9, HSPB3, ANKRA2, POC5, ANKRD34B, TBCA, GZMA, DEPDC1B, IL31RA, F2R, SERF1B, ERBIN, DHX29, RNF180, CARTPT, CETN3, AP3B1, MCIDAS, CCNB1, ITGA2, MTX3, ISL1, PTCD2, POLK, SV2C, F2RL2, SLF1, OTP, LIX1, MRPS30, SPATA9, NDUFAF2, SREK1IP1, CMYA5, MARVELD2, TAF9, IPO11, SLC38A9, DDX4, ANKRD55, MTREX, SERF1A, HAPLN1, EMB, FST, POU5F2, GTF2H2C_2, HCN1, PLPP1, GPR150, POLR3G, HMGCR

Column: 41467_2021_22478_MOESM11_ESM.xlsx-Del_AA-TCGA-Unnamed_25
Caption: by DNA copy-number alterations at focal level were the amplifications of ERBB2 (17q17q12), WHSC1L1 (**8**)  Supplementary Data 8
Genes (248): SCGB1C1, CHID1, BMAL1, AMPD3, NLRP6, OR52N4, NLRP14, SLC25A22, MUC6, OR2AG1, ADM, OR51G1, APBB1, CTR9, SCT, PSMD13, TRIM5, TPP1, INS-IGF2, OR52R1, ZNF143, IFITM3, OR51B5, ZNF214, TRPM5, CALCB, HBD, HRAS, OR52N2, DCHS1, TRIM66, LMO1, ZNF195, OR52I2, ASCL2, MMP26, RIC3, OR10A2, LRRC56, OR2D2, CCKBR, SLC67A1, DRD4, EIF3F, INS, SIGIRR, SIRT3, OR56B1, MRGPRG, OR52K2, CD151, HBG1, WEE1, TSPAN4, OR51L1, OR56A3, SMPD1, OR51B2, RRM1, HBB, IGF2, OR51S1, OR51E2, OR52J3, RRAS2, OR2AG2, CYP2R1, TEAD1, CDKN1C, RNF141, NAP1L4, UBQLN3, RRP8, IRAG1, TSPAN32, KRTAP5-4, C11orf42, B4GALNT4, OR51E1, BRSK2, GATD1, STK33, OLFML1, TRIM34, RNH1, TOLLIP, AP2A2, DUSP8, ZBED5, PGAP2, TIMM10B, TALDO1, MRGPRE, SCUBE2, OR51V1, CD81, OR5P2, UBQLNL, CDHR5, CYB5R2, OR51F2, MICAL2, DENND5A, OR52B6, FHIP1B, COPB1, OR51I2, NLRP10, OR51A2, OSBPL5, ART5, TRIM22, OR52E8, OR51F1, RHOG, TMEM80, ANO9, HBE1, LSP1, TH, OR51A7, POLR2L, MUC5B, SWAP70, IPO7, NRIP3, TRIM6, ASCL3, EPS8L2, TNNT3, C11orf21, PHRF1, OR51B6, ART1, TRIM68, IFITM10, HBG2, CAVIN3, KRTAP5-6, OR52K1, IFITM5, OR52M1, OR56A5, KRTAP5-5, EIF4G2, KCNQ1, OR52B2, BTBD10, OR52A5, OR51T1, STIM1, OVCH2, RASSF7, TRIM3, OR52E2, CNGA4, C11orf16, OR2D3, PNPLA2, TUB, OR56A4, DKK3, IRF7, PHLDA2, RBMXL2, OR52A1, OR52N1, DENND2B, USP47, RPLP2, TSSC4, LYVE1, OR10A3, ILK, OR52D1, PIDD1, TRIM6-TRIM34, PGGHG, DNHD1, RPL27A, CSNK2A3, OR52E4, LMNTD2, RASSF10, CALCA, CIMAP1A, NUP98, SBF2, OR51M1, TAF10, GALNT18, OR5P3, SPON1, PTDSS2, PSMA1, MRPL17, HPX, TMEM9B, KRTAP5-1, CTSD, KRTAP5-2, SYT8, CRACR2B, MRPL23, PDE3B, RIC8A, TMEM41B, OR56B4, IFITM1, MUC2, INSC, CHRNA10, ZNF215, OR6A2, MOB2, OR52H1, TRIM21, SYT9, OR51G2, OR10A5, FAR1, PTH, PPFIBP2, BET1L, OR51Q1, OR52L1, OR52B4, OR10A4, OR10A6, PKP3, ARFIP2, CARS1, OR51A4, OR51D1, KRTAP5-3, IFITM2, OR51B4, OR52N5, TNNI2, OR51I1, OR52I1, AKIP1, CEND1, DEAF1, OR52E6, PARVA, OR56A1, OR52W1
